Paper: PMC12032459
Source: Rummagene, which extracts columns of genes from supplementary tables. Genes are given as human symbols even where the study used another organism, and not in the table's order.

Column: sj-docx-1-iji-10.1177_03946320251331791.docx-0-Protein
Genes (29): ABCB1 ATIC CSRP3 CST5 CYP1A2 CYP2B6 CYP2D6 CYP3A4 CYP3A5 DHODH ESR1 FPGS GGH GSTP1 HLA-DQA1 IMPDH2 KLRC1 MAFB MOB3B MTHFR NUDT15 PON1 PTPRC SLC19A1 SLCO1C1 STAT4 TNFRSF1B TPMT UGT1A8
